Paper: PMC11100403 (part 2 of 3)
Source: Rummagene, which extracts columns of genes from supplementary tables. Genes are given as human symbols even where the study used another organism, and not in the table's order.

Column: sj-xlsx-2-bbi-10.1177_11779322241251563.xlsx-SupplementaryTable02_resATSig-Supplementary_Table_02_Differentially_expressed_genes_for_the_AT_contrast
Genes (1758): CNTN1, ZIC1, KIF18B, CHN2, SLFN12L, TNFRSF19, OPN4, STAT4, ACE2, KLHDC7B, SLC1A5, MYH15, CDH13, CNTNAP3, CD8A, COL4A3, GAP43, ADRA2A, ODAD3, IGF2BP1, CAV3, SIGLEC5, DPY19L2, COL23A1, PKMYT1, PTPRT, CDCA2, KBTBD11, HOXC6, CD8B, COL19A1, TVP23A, GRID1, RASL12, IL24, HMCN1, ANOS1, MYOC, YBX2, FCMR, CD84, RERGL, ODAD2, SAMD3, DEPDC7, GJA1, MCOLN2, HS3ST3A1, PNMA8B, FCRL3, CDCP1, KRT8, HOXD9, SOX9, CIART, GABRA4, ZDHHC19, CMYA5, KNDC1, MCF2L2, CNTNAP4, SLC28A1, RAB26, GSTO2, ADRA1D, PHF21B, RRM2, DLG2, ADGRB1, NID1, TSPAN12, CLDN9, MYOZ3, PDCD1, TRIB1, IL10, MMEL1, ITGA10, ENG, FPR2, ZFP36L1, FRMPD3, ASPN, BRINP2, CSRP1, C2orf66, PLS1, DACT2, MIXL1, NRCAM, EPHB1, DCAF12L2, PKHD1L1, GNG7, TNFRSF12A, IL4I1, ABI3BP, TBX2, KLHL6, TENM1, WNT3, ZNF208, MAPK4, NUPR2, PRRT4, PRF1, SCUBE1, MPO, OR51C1, HOXC4, SCN2A, DRD1, GRIA2, MAGEE2, IL6, PGLYRP1, TASP1, HEY2, SP140, PRXL2A, SIX1, DENND3, LRATD1, LILRB1, FOSB, IER2, PLTP, HOXC12, IL32, YPEL4, SOX15, CATSPER1, DENND1C, CD101, TRMT9B, SLC6A16, TYR, C8orf34, APOD, FGD6, EPHA3, IGFBP2, CD300LG, CCL4, VNN2, MPEG1, KDR, SLC25A21, FRMPD1, LAMA1, CCDC42, HOXB5, SASH3, CAMK2N1, CNKSR2, RFTN1, HOXB6, LILRA6, ADIRF, ZNF683, NEURL3, LRP1B, PNMA5, DNAI3, SIRPG, SEL1L2, RAC2, SLC6A15, NFAM1, SCNN1G, XCL2, C1QA, CCL5, ERC2, RGS4, FMO1, PABPC1L, RTL9, SDC1, SLC29A4, TMTC1, PITX1, MYZAP, TRARG1, CPXM1, PLCB2, DDIT4, SPRED3, FOLR3, IGSF9, FETUB, B4GALT6, DGKG, PCDH11X, UBE2C, ADAMTS14, MRAP2, WFDC2, TMEM151A, PLEKHG3, CSRP2, MCF2, ST6GALNAC5, BEGAIN, SLITRK6, CHRDL1, SMIM43, STAP1, GPR37, ANGPTL7, TREM2, CR1, GASK1B, SIK1, IL2RA, SH3GL3, CBS, SLC38A5, RAB37, NEDD4L, CXCR1, SLCO2B1, BTG2, ZNF80, ASPHD1, TRPV4, HSPB3, C4BPA, HSPA1A, TOR4A, CYP4F3, CTNNA3, CD69, HJURP, RBM47, PTPRC, IL33R, ST14, NAT14, MTUS2, AGTR2, TRIM29, SLC11A1, EGR1, CHI3L1, TOX, C11orf21, PLA2G5, KCNAB1, SLC37A2, AGMO, CADM4, SLC6A4, FOXF2, SNCG, HDC, SOX8, IP6K3, HES4, SPOCK3, CCN2, F2, NTRK2, PBK, LCP1, B3GNT7, UNC13A, TNFRSF11B, HR, CTSB, C1QC, COL21A1, RBPMS2, DKK3, EGFL6, FNDC5, HOXB4, TTC9, GPR171, PSAT1, CYP4A11, SCIN, TDO2, RBP4, CPNE4, OLFM4, PCDH15, SLC38A4, ADGRG3, CBARP, HAVCR2, TMEM132A, SLA2, SH2D1B, AKR1C3, GALNTL6, TRPV1, CACNA1H, TENM3, DLX2, AKR1B15, KCNH3, SCML4, MCTP2, ACHE, SLC14A1, SPINK13, LRRC4B, HMOX1, SMOC1, TSPAN5, MAP3K9, TMEM37, ENPP5, SNAI1, ARTN, HAMP, SPATA46, ALKAL1, C5AR1, CFAP20DC, ABCA5, FAM78A, DES, HPSE, RAG1, DHDH, FSCN1, DLX5, CD83, GFI1, DGKI, UNC13C, MSR1, IL13RA2, PTPRZ1, ACVR1C, MATK, TNFRSF10C, IQGAP3, STXBP2, FAM111B, CD4, ANGPT2, WNT5A, TRIM14, NMNAT2, KCNJ5, FANCE, BEX2, VWA7, OLR1, MEFV, GLP1R, AVPI1, ASF1B, LTBP4, ART3, WFDC1, KLRB1, ICAM5, CD72, NRK, CHAC1, CD80, ADAM23, TLR4, GZMA, DHRS9, LRRC4C, TMEM156, HOXD4, CDH2, OTOGL, FAM20A, NCR3, STK32B, CC2D2B, OLFM2, GAL3ST3, DAB1, TCEAL2, CKMT1B, FGFR2, SH2D2A, ARHGAP30, SLC22A16, SEMA3E, ANKRD34C, SHOX, PLD5, MGP, CDKL1, LEP, LHX9, DNAJC12, C14orf39, SLAMF8, MAP1LC3C, LRG1, MANSC4, TUNAR, GOLGA8H, WFIKKN2, NCKAP1L, C3orf52, BMP5, ZNF185, NLRP6, DYNLT4, CDC42EP5, AANAT, SLC26A9, MUC12, STAB1, MRO, LBP, GFAP, PLCXD2, ERBB4, BRSK2, KLF17, PCSK1N, LRRTM4, SORBS2, IDO1, CD96, ADGRA2, CRLF1, UBE2QL1, JCHAIN, TNF, HTR7, CD86, CARMIL2, A1BG, SCGN, TP63, SPINK2, MELK, RAB33A, FGD3, RXFP1, PCSK9, OMD, GLDC, SLC24A4, ZNF385D, AKR1C1, DSC2, PIK3R5, PTAFR, FFAR4, SLITRK1, SLFN11, CABP1, USH1C, HSPA6, CXADR, E2F8, FSTL4, HOXC11, CLEC4G, CA9, KIF18A, ATP6V1C2, CCDC184, GFOD1, TMEM82, ZNF488, PEX5L, RORB, FNBP1L, GRIA4, ACKR4, GALNT5, CILP, OXER1, MLXIPL, ENKUR, NAV1, ZNF516, MACROD2, SNURF, PRR5L, SLC2A5, HSPA1B, LGI3, APOE, ITGA8, SLC68A1, NEIL3, TCEAL5, KLRK1, GATM, LILRA4, EVI2B, MKI67, SLC22A3, KYNU, TAS1R1, SYNGR3, IL34, NUP210, STUM, PRTFDC1, SHANK2, F5, HOXA10, TMEM150B, DPEP3, IFITM10, JPH1, EFEMP1, CENPM, AQP9, KANK3, IRAK3, ATP1B1, CSMD2, GALNT13, NTRK1, NR0B1, SCG2, ZPLD1, MYO3A, KCNB1, IFI30, CD28, BLK, SAT1, ENPP6, LAMP3, COL11A1, TUBB3, HEXD, SOCS3, SLC4A3, FHIP1A, BMP6, SIGLEC11, GUCY2C, HCAR3, RNF152, ANO9, ZNF331, PCSK1, KLK5, THEMIS2, HTR2A, KIR2DL4, MYH10, CLMN, APOA2, DAPL1, CEP55, MYO7A, CHD5, FRMD1, E2F7, CDH6, CTSS, PCDH1, FAM131B, TENM2, LRP8, SLX9, ATP2C2, DUSP6, CCDC169, NEK2, C5orf46, ANO1, ZCCHC18, TMEM252, EPS8L2, ANXA3, ROBO2, B3GNT5, FBXO15, MYH14, F13A1, DNAJC22, SH2D5, RAD54L, TSPAN11, SNED1, KCNK17, IL1RN, IGLON5, CRISPLD1, PKP2, EMB, FBXO2, MYORG, CD48, HASPIN, GPLD1, ARHGAP22, SERPINB2, KIF5A, LILRB5, TWIST1, FBN2, NWD1, STAC2, CPVL, SLC16A10, CCL8, PTPRR, GADL1, APOC1, PDE6B, TOX2, NIPAL1, MAPK10, JAKMIP2, CAMK2A, APOBEC3B, TMEM92, RASGRP1, CLEC18B, FCER2, STARD4, SLC8A1, HPD, LIF, PARP15, BCAM, ITM2C, C5orf63, GZMB, IRF8, SORCS1, SPATC1, CATSPERB, GPR132, NPFFR1, CXCL16, PRKCA, DCDC2C, FCGR3A, MOCOS, EREG, PRKAG3, TOB2, PDGFD, PPARGC1A, CLEC18A, PCDH10, ACTN2, MRC2, NKX6-1, UBE2T, STMN2, PTGFR, UBASH3A, STEAP3, FRZB, ADCY1, WNT16, CACNA1S, SLC16A3, EYA4, NCF4, ITGAL, RNF43, LRRC3, GPR84, ARPP21, CCR4, CPXM2, DLX1, DOK2, SLC7A4, CCDC81, COL4A4, ARNT2, HP, GLS2, KRT80, CSF3R, NLRP2, CXCL8, MECOM, TXLNB, FHIT, PDZD4, SFRP1, GPR65, CACNA1G, SLC7A2, EDN2, PLA2G7, ADAMTS5, SSTR5, TMEM217, SIGLEC10, PPARGC1B, PURG, EMX2, GLYATL2, BIN2, TBX20, SIRPB1, PTPRE, HOXA9, MMP23B, ADCY7, CCDC160, RHBDL1, KIAA1549, LNX1, DTHD1, IKZF3, SLAMF7, NPTX2, ADGRB2, BHLHE40, TSPAN18, SMPDL3B, TXK, CD274, IL2RB, PGPEP1L, TCEAL6, TRAM1L1, AKR1B10, THBS2, KCNA4, GPHA2, FOXP2, C11orf96, ADGRF4, ANGPTL5, CEACAM1, VMO1, DOK5, PLCB1, TBX4, PIEZO2, GRIN2A, RIMBP3, COL6A6, ITIH3, ARL4C, PLXNB3, KCTD4, DUSP2, MYLK2, FBXO41, ACTG2, EDARADD, SUGCT, H2BC18, CHDH, ASTN1, BLNK, GXYLT2, CD2, ARSL, EHD3, CNTN3, FHL5, CLTCL1, CADPS, PTH1R, PNCK, SP5, P2RY10, GJA3, FOLR2, RSPO3, ALDH1A2, AMIGO2, GPR88, POU3F3, TNR, FRMD4B, LMTK3, MSTN, DNAJB1, NPAS2, ITGAM, GPRC5D, PM20D1, RENBP, WNT11, SH3RF2, TPRG1, FBXO16, NKX3-2, RIMS2, MYRIP, PDPN, PHYHIPL, PLK2, H2BC9, WFDC10B, TIGIT, IQGAP2, GPT2, PI16, MEGF6, ZNF98, DRD2, FGF7, PRKCB, HAPLN2, FCGR3B, SLC40A1, TRANK1, CLMP, FAM3B, PCP4L1, LRFN5, DOC2A, PTPN7, HSD17B6, C1orf87, TTC16, CCL4L2, EDA2R, ASPM, PGM2L1, SLC10A4, SEMA4G, PIK3AP1, SLC35F2, CIROZ, TGM2, SKIDA1, ALLC, MS4A6A, SHC2, KCNE5, RNF122, APLP1, LOXL4, WIPF3, CAMKK1, CHRNA3, TENT5B, C10orf105, KLB, B3GAT1, CFB, OTOA, SPTBN5, PCLAF, SIGLEC9, LIN7A, PTGFRN, GZMH, KRT81, ZNF831, RAVER2, TNMD, SFN, USP2, ARHGEF35, CHST8, OVCH2, LAPTM5, H2BC5, PIK3R6, EPHA6, RTP5, ADGRB3, PCP4, MLLT11, ITGA5, ZSCAN4, SLC46A2, SIGLEC12, JAK3, CTXN1, TMEM52B, CYTH4, SYTL2, CD53, ZFHX3, BEST4, CDH16, GZMK, WNK2, MYOZ2, FOSL1, CSTF2T, SEMA3D, IER5, MAL2, DENND2D, ITGB2, RSPO4, ADGRE2, SUCNR1, CHRFAM7A, S100P, ATP8A2, F7, NRXN2, CREB5, GAL3ST4, CNR1, SLC49A3, KRT86, PNPLA3, KDELR3, PCYT1B, KMO, TLR1, KCNH2, ZNF774, WNT2, TK1, TPSG1, GALNT14, CNN1, LAMB1, TM6SF2, NTNG1, DERL3, LOXL1, CRTAC1, EGR3, PHLDA2, FZD3, PDE4D, EZHIP, PMAIP1, GNA15, TRPM2, ARHGDIB, TCF23, TICRR, FCN1, LILRB3, SPINK1, IGFN1, GCSAM, TSPAN32, RNASE1, PROK2, GPR20, LRRN1, CAMK2B, SLC6A17, MARCHF4, RGS6, ZAP70, DRC11, TMEM54, PPP4R4, HOXB8, DLX6, MAOA, OSM, H2BC26, ADCYAP1, MYO18B, ST6GAL2, KCNJ1, MCOLN3, SDSL, JAKMIP1, COL20A1, ABCB5, SLC22A31, TAF7L, CYP4B1, ZMAT4, VCAN, GALNT9, TRABD2B, NICOL1, KCNH7, NHLRC4, DEPTOR, CST6, SLAMF1, SPINT2, FCAR, XCL1, C19orf33, DMKN, LRRC15, GPC5, KBTBD13, KRT9, MAGEL2, GSTA1, RAB11FIP4, TMEM181, SMO, BMPR1B, NRN1, NANOS1, CLVS2, TRAT1, LMOD3, MESP1, REEP2, ENPP1, S100A9, HOXA4, SPHK1, RAB42, PLEK, ENTPD3, ALX1, DOCK2, SLC4A8, CD300E, CLSTN2, LAMA4, FGL2, NPL, FTCD, CYP1A1, DLGAP5, BATF2, REP15, BAIAP3, SCIMP, S100A8, LILRA5, TNFRSF21, MYRFL, NMRK2, TNFSF8, NRIP2, NRXN3, NAA11, CXCL5, CKB, RGS11, VIT, HOXC9, CD247, CD177, CIB4, RND1, LGI4, GBP5, LRRC63, TDRD1, MT1X, VSNL1, LAIR1, IL1B, GPD1L, CD52, FOXD1, TTR, L3MBTL4, MAS1, GCKR, ERICH5, GATA5, PAX3, ABCG4, KIAA1217, LRMDA, GPR18, CITED4, MS4A1, DCHS2, CYTL1, MND1, ARHGEF28, RFLNA, KCNC3, CNGA1, PYHIN1, SHOX2, ADAMTS8, HCRTR1, FCGBP, VAV1, IL2RG, MTSS1, KLRF1, LILRB2, CASP5, FAM169A, NEU4, KLRC4, TPH1, GALNT12, GEM, MMP24, LINGO1, GDF5, S100A4, MYO1G, SLC17A3, ITK, RAB17, MTCL3, PCDH7, SLC6A1, AGTR1, MSI1, CTSG, ALKAL2, SEC14L6, KCNA1, PLEKHB1, BCL2A1, PKD1L3, LUZP2, BEX5, SCN10A, INHBE, H1-3, ABCB4, GADD45G, NPY2R, SERTAD4, HOXA5, KCNA3, LAX1, PLEKHA6, CEACAM3, LRRC75A, SRRM3, CORO6, CALCRL, SHISA3, PLXNA4, CHRDL2, TMEM26, PCBP3, ADGRL3, CD14, MOV10L1, DAO, C1QB, C1QTNF8, KCNE1, KIAA1755, IL18R1, IL12RB1, MSX2, ESYT3, CDC25C, KCP, PLCXD3, SRL, SFRP2, CCR1, ATAD3C, E2F2, RASD2, CACNA1A, DCC, TTBK1, HOXB9, RHOJ, GABRR1, BMF, ITIH4, NBPF4, UHRF1, CCN5, KBTBD8, DGKB, SELE, PRIMA1, ZNF608, HOXD10, AVPR1A, ICAM3, NCF1, NTM, GSG1L, ADA2, DIRAS2, TYROBP, DACH1, TMEM132B, TEX26, G0S2, FFAR2, CCR5, CLEC18C, SULT1A2, TMEM38B, TMEM144, TIMP3, OPRK1, TRPV2, TNFRSF25, NLRC4, CPA4, AK5, LY86, MLC1, OXTR, CD55, SUSD3, BICDL1, CD3D, RARB, FST, MOXD1, PYCR1, SUMO4, MOGAT1, IL7R, CD79A, DOCK3, ALPL, CHRNA7, TNC, SOCS1, MYL5, GPR174, MGAT4C, PEG10, HOXA2, MLIP, STAC, ADAMTS19, CD22, SPATA18, THSD4, ART4, TNFRSF18, PTPN20, ICOS, C2, ZNF730, CYBA, P2RX5, HOXC5, CCL3, PLBD1, FRAS1, PRKCQ, SLC45A3, FRRS1L, LRFN1, ADAMTS7, KCNK15, HSBP1L1, TMIGD2, OCIAD2, SLITRK3, ART5, SLC34A2, PLIN5, GPR26, VSIG4, CYSLTR2, LRRC10B, SIGLEC8, DAW1, IRX1, TNFRSF13C, CALB2, IKBKE, AIM2, MEIS1, AREG, ZC3H12D, HHAT, LYPD6, FCER1A, PRDM8, PDE3B, ETV7, TSC22D3, MYOZ1, MARCO, EXPH5, PCDH18, ATRNL1, ENTREP2, CD3G, TUBA8, IL6R, HMCN2, RASSF2, COL4A6, NDNF, MCHR1, OGDHL, APOLD1, S100A12, BNC1, SDK2, FPR3, PIANP, LPAR2, HOXB3, FAM151B, TAFA2, RAB39B, PAX9, PENK, CLDN23, EBF2, SLC26A4, KCNJ3, MEI4, MPPED2, NKD2, ZNF676, SYT3, KCND1, CD6, MEOX2, PPM1L, DNAH11, ALCAM, HK3, CARD11, LIMS4, MS4A4A, GGN, SPON1, CST7, MRC1, AQP1, RGS10, H2AC7, RNF182, SMPX, CHST1, TNFSF9, KLHL26, KLHL31, PRRG4, EN1, C7, SIGLEC14, APOL1, NOL4, DTX4, TLR2, NEURL1B, CYBB, SLC6A7, MYO1F, C9orf50, HES5, ABRA, TMEM51, LHCGR, GZMM, MACC1, LHFPL1, COLEC11, ARHGAP9, SCX, PID1, FASLG, IGF2BP3, SIT1, ITIH5, CD300LF, HS3ST3B1, TMEM200C, SMOX, AFP, SLC16A1, RCN3, LILRB4, SEMA5A, ESRRB, RCOR2, PRSS16, CD7, DIAPH3, C6orf132, MCEMP1, ARC, HSH2D, MYBL2, CD200, WNT10B, LGR6, CTLA4, BUB1B, MYO5B, HCAR2, ITGA11, FAM180B, AOX1, STK32A, DNER, FMN1, PCSK2, CA12, SLAMF6, SCGB3A2, IZUMO1R, ITIH1, XKR6, IGF2, FTCDNL1, P2RX1, TBX15, PTPRO, SAMSN1, NR4A3, FCGR1A, PRSS35, TOB1, MGARP, TREM1, HRC, SBK1, NIBAN3, CNTNAP3B, DLX3, PARVG, SIGLEC1, AKAP19, BIRC5, POPDC2, KCNK9, THSD7B, ATP8B3, SOWAHB, NCAM1, ADGRE1, ITGAX, LMO2, CYP27C1, ANGPT4, APCDD1L, TDRD9, COXFA4L2, PFKFB3, NPM2, CD209, MID1, FMNL1, RBM20, CEBPD, PTPRD, SARDH, ZFAND5, TYMP, ELN, LCK, CCL3L3, ZBP1, ADAMTS4, KRTAP5-10, PPP1R14C, ROPN1B, MFSD2A, GPR85, AMPD3, SLITRK5, FERMT3, RAB6C, NCAPH2, SYNPO2, ARL11, KCNK6, NLGN4Y, HHIPL1, SLC7A11, VNN1, C16orf89, GRHL2, CHAD, PRODH, SMOC2, BRINP1, POU2AF1, NFE2, MS4A7, BDKRB1, SPOCD1, TRIM46, OGN, SLFN13, AQP6, CD300C, TMEM196, MMP28, SOST, HAS1, PSTPIP1, FSD1, GLT1D1, CLDN5, FXYD3, PTCHD1, LYVE1, C6, C16orf54, TMC8, NELL1, EGFLAM, GPR63, XK, CHST9, GAS6, RSPO1, HOXB7, FBP1, PNLIPRP3, CTSC, ADAMTS15, COMP, EBF3, AXIN2, SOX6, TC2N, HRNR, CUX2, WAS, SDS, GDF7, ID2, SLC12A1, CTSW, LTBP2, MUC6, PTGIR, ERMN, FCRLB, HS6ST3, SBSPON, SERPINA1, MICAL2, MUSTN1, ARHGEF5, PDE4C, KCNT2, HECW2, BST2, MYO10, CD19, NXPE2, PLCH2, SLC35F4, DIO3, MYH11, FGFR3, CD163, CABLES1, LRAT, RBP1, AIFM3, FBP2, ZNF469, TSPAN8, FZD2, PGBD5, SSBP3, DBNDD1, MST1R, CRYBB1, CD3E, CD68, HTRA3, SAA4, ABRACL, CDH8, TBX21, PLEKHG5, PPFIA4, CDCA7L, TROAP, SLC4A4, ACKR2, TBC1D10C, TLR10, KIF20A, DSP, ALDH1L1, PANX2, PADI4, FAM180A, SPHKAP, PNP, EBI3, FCGR2A, PDE1C, OLFML2A, SELPLG, BCL6, CCL2, RPRML, CDKL2, KIF2C, ARRDC5, TREML2, HAPLN1, SYT8, FCER1G, MYO3B, TAFA1, SOWAHA, ADH4, CRISPLD2, PIK3CG, POU6F2, DOK7, NAGS, SKAP1, FOXL2, ADAMTSL1, WT1, PLAUR, LIMD2, DSC3, NIPAL3, SIGLEC7, AOAH, TRPC3, FKBP11, TMEM121, MYOM1, TAFA5, HS3ST2, ANKFN1, CCDC88B, GCNT2, ALX4, COL9A2, ABCC3, GBP3, FMO2, HAPLN4, EOMES, APOBEC3A, ANGPTL1, PTHLH, SGCG, PDZRN4, ERP27, SOHLH2, STOX1, DACH2, ADRB1, UPK3A, MAMDC2, CASQ2, CDO1, TRDN, TRAF3IP3, RBM24, SLC2A4, CMA1, BCL11B, WDFY4, KALRN, CLTRN, GJA4, TNFSF14, TSPAN15, RIMS4, KCNK2, ADRA1A, WIF1, OR51E1, SHISA9, PCDH11Y, PERM1, KLRC1, CCL19, INSYN1, SPP1, ZNF728, GRIA1, SACK1D, C22orf15, KIF4A, NKG7, SLC9A2, PNMA6A, PDE6G, MSC, ORM2, PDE7B, HCST, GPR82, TUSC3, CRTAM, SYNM, BAMBI, LRRC25, PRSS36, STMN3, GALNT6, TREX2, ARHGAP28, KCNJ15, PGF, SYBU, KLRC3, GRHL1, FABP3, F2RL2, SLC13A4, GABRB1, SH2D1A, THEMIS, HCK, SLC7A14, IL18RAP, OXGR1, CXCR6, GRM5, SEZ6L2, CXCL6, SERPINF2, CXCR3, LRRC17, GAREM2, CBLN4, ADAMTSL5, GNRH2, GPR39, ASB5, PRR33, IGSF6, SUSD2, FPR1, HOXB2, BRSK1, SLC9C1, LPCAT2, TSKS, CCDC146, HIP1R, PLAT, HOXC13, GJC1, HOXA3, ACTA1, ABCC9, MMP19, LTB, SYNGR1, AIF1L, HOXC8, GRAMD2A, C4BPB, TTC39A, PANK1, CARTPT, CD163L1, TNFRSF9, CD180, CLIC3, LY9, PTPRH, CRACD

Column: sj-xlsx-3-bbi-10.1177_11779322241251563.xlsx-SupplementaryTable03_resCASig-Supplementary_Table_03_Differentially_expressed_genes_for_the_CA_contrast
Genes (1440): ARSI, ENTPD3, FNDC10, TSPAN13, B3GNT3, PROM1, DCN, HIGD1B, MDFI, CAMK2A, TUBB2B, NT5C1A, TMTC2, PERM1, GLP1R, BHMT2, SPATA9, ADRA1B, PNCK, DNM1, CXCL6, MGAT4C, SACK1D, WT1, RNF152, CACNA1H, FFAR4, ERVMER34-1, TPH1, ANO1, GPHA2, XKR4, CNTN5, CP, PROK1, ARHGEF16, WIPF3, DES, SPATA46, FXYD2, RCSD1, S100B, MGAM, KCNK3, HOXB6, CALCRL, GOLGA8H, NHSL1, SORCS3, OLFML2A, KCTD16, SLC24A2, KCNH7, ADCY2, LEFTY2, ACACB, GCNT2, MOCOS, CHRNA7, G0S2, SOX2, ALX4, TMEM273, KCNK17, CAPN11, ZNF185, DENND2A, SSTR5, NRG1, DGKB, PRRX2, CCL16, BTNL9, TRARG1, CXCL14, DNAJC5G, MAMDC2, SOST, RNF112, KIF26A, MUSK, MYRFL, KLHL14, FCER2, LRRN3, CHST9, SLC6A17, APOLD1, MPPED2, KRT16, C9orf50, EGR2, FAM13C, GLDC, TLL2, AK7, LRRC2, IGF2BP3, ANKFN1, HS6ST3, NOTCH4, MGARP, FOXD2, GLP2R, LANCL3, TTLL10, AKR1B15, BEST4, CXADR, GABRP, RERGL, PCSK9, NUGGC, GPR158, OCA2, FCN2, RPL3L, MYCT1, NKAIN3, TUSC3, TBX2, ADAMTSL1, CTNND2, EMCN, CD38, CDH5, CNTN2, STMN2, MLPH, SPINK5, RNF157, ACOXL, SCN3B, ITLN2, MYRIP, THSD7A, TMC2, PLIN5, TRDN, CYTL1, TUBAL3, NRIP2, SCNN1A, FIGNL2, DLGAP1, LRRC4, TSPAN18, PLIN2, GRIN2A, GATM, CHRDL2, CDH8, CIB4, XPNPEP2, SPMIP5, FBXO2, THSD1, KCNN2, C2CD4C, MAG, TMEM51, PID1, ANO4, CLIC5, HOATZ, SACK1F, ENPP6, VASH2, ECSCR, OSR1, CILP, RHAG, PTCHD1, CDH23, CYP4F12, PRKAG3, TCF21, GALNT12, EPHA3, CACNA1S, KIF19, POU5F1, GJA1, C3, ERFE, SHISA6, SYTL2, SBSPON, SEMA6A, APOA1, DNAH9, GNG2, STON2, FABP5, CA12, SCN5A, HMGCS2, GRIN2B, ISM1, CPNE4, GIMAP7, KRT9, ADSS1, SPTB, S100A1, GIMAP5, EFCC1, C10orf62, SERPIND1, CYS1, DRD2, HOXA9, CDO1, GAS7, DNAAF3, SNX31, ALPL, KIT, ELOVL2, RAPGEF5, SP6, TMPRSS5, SEMA3E, TMEFF2, DIRAS2, JCHAIN, DIPK2B, MUC3A, SMIM43, ACSM5, COX4I2, SLC24A4, IGFBP4, RASIP1, HSD17B6, VWF, ANKRD29, SLC7A2, CKMT1B, PPARG, MT3, LTK, PRLR, NFASC, DEPTOR, VIPR1, DRD1, DIPK1B, SALL1, CCL26, RBFOX1, BCL11A, DBX2, RXFP1, ARPP21, DMKN, PPM1J, BBOX1, SLITRK3, CD244, TDO2, AQP3, WNT9B, GPR20, L1CAM, CALB2, CATSPER1, PAMR1, CHMP4C, SERPINF1, IRX1, ABCA9, FMO1, STAC2, CBFA2T3, EPHA6, FAM135B, LRRTM4, SULT4A1, LCN10, DIO2, MAP3K15, CECR2, CHI3L1, FRZB, GDF15, SLC52A3, FXYD6, BMP5, BCAS1, MT1A, MTARC1, PCP4L1, GAS6, SMOC2, PLS1, NAALAD2, HOXD10, HOGA1, ACAN, CABP1, PTPRQ, HEPACAM, NRN1, FAM180A, FLT4, RAB39B, ENPEP, RHPN1, NOG, TMEM176B, GPRC5A, ARHGEF35, STEAP1B, PDE2A, ADAMTS19, GPLD1, TUBA8, TAFA2, CNTN4, SLC13A4, ZNF497, C1QTNF9, KRT17, DACT2, TCF15, SCRG1, NDRG4, MYOM3, RASGRF1, TFAP2A, RORC, HP, PPP1R14C, ENTPD2, PCDHB11, FA2H, MAB21L2, SEMA5B, TSTD1, GRIA3, DNER, CARTPT, CD79B, CBLN1, WWP2, SLC6A7, RCVRN, VAT1L, LFNG, CD55, SPX, GALNT8, INAVA, SYBU, GALNT13, ANO2, HAPLN2, TRIM72, CHRDL1, CFHR1, FOXD3, GSTA1, KCNA3, HPCAL4, TRABD2A, ACKR4, SLC22A3, COBL, NKAIN2, MTSS1, PIANP, ENHO, COCH, PLAAT5, TAC1, CRHBP, GABRA4, PLK5, TIAM1, HPSE2, KCNG1, MCOLN3, MYCN, PLPP2, CLMP, REEP2, NR0B1, ZNF385D, TC2N, CBX2, SYT7, PCDH11X, COL19A1, CLDN1, DNAH14, PPP1R1B, IL7, NGEF, ANK1, TIMP3, SLC7A14, PRDM6, PTGFRN, PTGFR, MANSC4, FABP4, HOXA10, MLIP, SSC4D, HOXB5, FGFBP2, IGSF11, LMTK1, LTBP2, CFD, PLEKHA6, EDN2, TGM2, TAFA1, ADRA2B, MIA, MYLK2, SULT1A1, MYO3B, TDRD10, LVRN, SLC1A5, CHSY3, LRCOL1, ADRB1, FITM1, FHL5, OR51E1, HKDC1, LDLRAD3, PNMT, PDE4C, C14orf132, TTN, SPTA1, ADGRF4, DIO3, PXDNL, S100A4, CCL13, MRGPRE, CDC50B, GIPR, HS3ST2, CHL1, CCL14, TTC9, RASGEF1C, OAF, ESPN, NKX6-1, PON3, C8orf34, ATP6V1B1, PPM1E, SLC39A2, ADD2, RARB, WFDC1, CNTFR, DGKI, MARCKSL1, ZNF671, PURG, BEX2, ITM2A, ARID5A, PSORS1C2, DOK7, POU5F1B, CYGB, SMIM5, SLC25A18, AVPR2, PHACTR3, BLK, LDB2, HCAR2, MTTP, CMKLR2, MAEL, FAM107A, TRPV2, ADAMTS12, KLHDC8A, DOCK3, SCUBE1, SPINK13, NOVA2, FHIP1A, KRT18, KCNQ5, KCNA1, FERMT1, KCNK5, CEBPA, MOXD1, LAYN, TSPAN8, RIMS1, LAMA3, ITGA6, GCSAM, SEMA7A, KIRREL3, MYO5C, SLC27A6, EMILIN3, TF, RBPMS2, SLC28A1, AMPH, ANTXRL, GPAM, NMNAT2, MMP24, GPR68, CEMIP, LHX6, TMEM92, FGF7, WFDC3, USP2, CLDN11, POU3F3, MEIS3, ADGRL4, MMD, DNAH11, VIT, DSP, SLC35F4, MMEL1, OVCH2, GDNF, ODAD2, MESP1, STOX1, ROPN1B, TCIM, BARX1, ACKR2, ATRNL1, PCP4, KCNMB4, HOXC8, FAM124B, NMRK2, FLRT3, HIP1R, ENPP1, ARHGAP15, STAMBPL1, NTN1, MOV10L1, ZFHX4, ALDH1A2, TSPAN15, PCSK1, RSPO2, SULT1B1, CYSLTR2, UNC13C, FAIM2, CFAP92, BANK1, CHRFAM7A, MGP, PLXDC1, DPP6, STK32A, SHE, SCN4B, EYA1, GPR153, LDOC1, ERBB4, PKIA, DHDH, ST6GALNAC2, UBE2QL1, CDK15, RAB3C, TMEM176A, DCDC2C, APLN, BMP7, NEURL1B, RXRG, GREB1L, HOXC6, SCX, LCN6, PSD2, TCEAL6, MAP10, SGPP2, SCARA5, ARHGAP28, TBX20, ST8SIA6, SEMA3G, APOB, MCHR1, CCL19, PPP4R4, ADAMTSL2, SLFN13, RXFP2, NUPR2, MGST1, SH3GL3, CHST1, HOXB4, CAMK1G, CNTNAP4, ETV7, SULT1A2, TM4SF18, HOXC9, IL16, A1BG, GDF7, ITGA8, PNPLA3, ANKRD1, NSUN7, AGAP2, CCDC175, LMTK3, NOX4, HMCN1, SPSB4, APOBEC2, HAS2, CATSPERB, WDR72, PCDH15, FGF5, OLFM4, SCN7A, ZNF536, PLLP, ZP1, ITIH1, TTLL6, FBXO16, TMEM132B, F8, CST6, TUBA3D, GRHL2, OPRK1, CYP27C1, GRID2, ENC1, HOXA1, LOXL1, KCNJ3, APLP1, CDH3, GPR146, PF4, CHRM3, MAPK4, SCGB3A2, PLP1, KCNH4, ANKRD65, TEX26, TMEM151A, SFRP5, PHEX, TOX, ATP2C2, GAS2L3, LRMDA, PCDH1, PROX1, GAL3ST3, CTNNA3, UGT8, ELN, IL6R, CSTA, LGI2, NTM, ADAD2, ABCB4, E2F8, APOD, NR2E3, SPINK1, HS6ST2, BAALC, FASN, TUBB4A, SPOCD1, RAMP3, FLRT1, GRM7, MTUS2, GPC3, RIPK4, MGAT5B, DHRS9, ACVR1C, RPRM, DOC2B, GATA3, MAP2K6, MPZ, ADH6, HOXD9, MICAL2, CRISPLD1, CARD10, NR5A2, HMCN2, GSG1L, NPY5R, TENM3, ITIH3, TESC, RSPO4, LRRC8C, ITM2C, PKP2, KLHL33, SDK2, ADCY1, IL17B, CRYM, FREM3, SLC2A12, GRIK2, HYAL1, CYP19A1, ABRA, CASQ2, CETP, PENK, RIIAD1, VIPR2, CA9, THSD4, IL22RA1, ADA, SPP1, FAM171A2, IL7R, FGF11, NPY1R, ANKRD55, TYR, SCARA3, KCNH8, TMEM74B, HR, TMEM200C, MLXIPL, DOK6, SAMD4A, COL13A1, GPR37, TCEAL5, CD36, FBLN2, TCEAL2, POU3F1, FIBIN, GLT1D1, RASL10B, TSKS, BEX5, BCL6B, SOX15, ESYT3, CD19, FAM110D, THSD7B, GIMAP8, PRSS16, CDH6, TMEM150C, SYN3, IL24, GPT, BRSK2, KCNT1, ASIC2, PLCB1, DRC11, AFF2, GABRA2, TOR4A, RIPOR3, CFAP20DC, SLC35F2, ADCY4, BMP8B, FOXF2, AFAP1L1, SPAG17, CHAC1, MEIS1, HOXB8, C4BPB, GRIK3, ROR2, NMUR1, ARL4D, TTYH1, SH2D3C, PTPN5, RBM24, GRIA1, RIMS4, LGI4, PALMD, IGDCC4, MCF2, LRRC75A, ABCA10, IRX6, LRRC8B, ANKRD34C, MGAT3, AQP5, KCNS2, ACSM3, PEX5L, PLAC9, CYP7B1, NEBL, HRC, SLC6A4, SOX9, KCNK12, GJC3, SLC17A3, PRR5, PLA2G5, PLCXD3, DCLK3, ABCC3, ST6GALNAC5, GAS2L2, ACTA1, MPP4, FRMD1, RTN1, DUOX1, SLC7A11, JPH1, SLC12A1, LRRIQ1, GRIA4, PRPH, SERPINA3, SPINT2, ADAMTS16, ITIH4, CTXN1, LUM, MECOM, HOXA3, GCGR, IL2RA, CYP2J2, VAX2, OSTN, NNAT, DNASE1L3, ITGA10, PAX6, HLX, FNDC1, RCOR2, EPB41L4B, HRH2, PAK5, MAL, RETREG1, NR6A1, GRIA2, MESP2, NOS1, MMP15, PPFIA4, CRIP3, SCUBE3, CLMN, ADRA1D, ADGRG6, NXPH3, VWDE, MKRN3, CPNE6, FAM131B, SYN2, VIP, ARHGEF5, IGF1, DACH1, STK32B, EMID1, GREM2, DCC, TNNC1, HSPB7, SLITRK1, TRIM63, ADRA2C, ANKRD37, FZD3, FMO2, CERS1, RASEF, EGLN3, PWWP3B, COL28A1, RIMS2, KLHL31, SNAP25, RASGRP3, RET, CDH15, FOXG1, PDZD4, LRRN1, ILDR2, LRP1B, NTRK2, GUCY1A2, CHST8, P2RX6, TBX15, CAVIN2, GALNT9, NRXN1, TENM2, DSG2, DTX1, KLF17, LNX1, SYNPO2L, PHYHIPL, MAT1A, SUSD3, FIBCD1, ITGB8, HOXC5, COL10A1, ANGPTL8, MYO5B, ERICH4, FAM162B, TFF3, GJA3, RNF125, COL15A1, TRAPPC3L, SH3TC2, FGD5, PRUNE2, CBS, WFDC10B, PAPLN, FABP3, APCDD1L, NOSTRIN, SLITRK2, TNN, AGMO, FGFR4, SLC19A3, ANGPTL5, TNMD, CYP8B1, SYT9, GPR39, C6orf141, ASIC1, FOXP2, TACR1, IGFBPL1, GALNT14, EPHB4, FCN3, FAM222A, KLB, NKD2, IGF2BP1, PAQR6, PLAAT1, SPHKAP, C3orf52, LMCD1, C7, CHI3L2, PPARGC1A, MEOX1, SLC16A13, PCDH7, SUSD2, SLC2A4, PAX3, IGFN1, SLITRK6, NME5, EFHC2, PCDH11Y, SLC9A2, BDNF, PCDH10, RGS19, UNC13A, SLC10A4, MAS1, SORCS1, PTPRN2, MS4A1, TRPM6, ZNF154, STUM, HPD, EDNRB, HNF4G, MRAP2, XG, CNKSR2, GABRR1, INHBB, ALCAM, EPHA8, LOXL4, NWD1, ADAMTS14, SLC7A4, CADM2, FGL2, RPRML, HOXB7, TSPAN11, OPLAH, STAC, KANK3, PLD5, C5orf46, THBS4, PGCKA1, SLC29A4, SCN9A, TCF23, ABCA6, CPXM1, PRRT4, TMEM196, SLC8A1, SLC26A7, ITGBL1, FRRS1L, APLNR, KCTD4, ROBO4, GABRB1, LOXHD1, EBF3, ARHGAP39, LSAMP, CADPS, LRRC10B, AQP2, EXPH5, SSUH2, PRIMA1, DSCAML1, TOGARAM2, ASPG, SHC3, ACR, CRISPLD2, PECAM1, NCAM2, SYNDIG1, ENPP5, RAC3, MYH15, PRCD, RTN4RL2, GFRA3, SMTNL2, ARMH4, LRRC71, NIM1K, THPO, AVPR1A, CNTN6, DAB1, KDR, TP63, TMEM145, NPAS1, SHANK3, CNTN1, PPARGC1B, NTNG1, IRX3, ADGRD1, PAX9, GRIP2, KIF1A, RAMP2, ACE2, COL9A3, ALDH1A1, PLXNA4, TES, LHX9, DRP2, EYA4, GADL1, STC2, TRPV3, YBX2, CLDN10, CDKL2, CD22, EXOC3L4, MME, HCAR1, LINGO1, CA8, FGF12, WSCD1, RGS6, FRMD5, PDE9A, GRM5, P4HA3, LRAT, EBF2, RTN4RL1, ADRA1A, MYH10, ELOVL3, SBK3, TRIM58, PDK4, TOX2, HOXA4, STXBP6, ATP1B2, CLDN5, F5, UBXN10, DMC1, OLFM1, CCM2L, ADH4, EPB42, CACNA2D3, SLC6A1, NALF2, FUT1, C1orf87, WNK2, RASGEF1A, DUOXA1, VWA3A, MMP28, FAM180B, DIAPH3, SREBF1, LMOD3, FOXI2, SCN4A, CXXC4, LAMA1, CCDC146, NANOS1, ARHGAP25, ESRRG, TNFRSF19, CDCA7, HDAC9, CA4, PNMA6A, TMEM200A, PTHLH, MMP17, SELP, GPIHBP1, TMEM178B, FRMD7, SOX18, PLPPR4, RFTN1, LIMS4, STRA6, CCDC136, ADAMTS15, ALX1, CLSTN2, EMX2, ERBB3, CCDC141, CNTN3, TNFRSF8, GAS2, CTNNA2, ADCYAP1R1, GSTO2, BCHE, ERG, PMEPA1, UPK3A, DHH, AIF1L, BRINP2, SPON2, CELSR1, TMEM61, CABLES1, PTH1R, GGN, LTB, ZNF365, SLC38A11, CFI, KCNT2, CD300LG, ARTN, NLGN4X, FAM43B, ITGA11, NAV3, IGFBP3, ELMOD1, IGFBP2, FSTL4, GALNTL6, PDE8B, MMRN1, USHBP1, GUCY2C, EGFL7, CLVS2, CNTNAP3B, HSPA12B, NT5DC2, SNTG2, TMC6, CCDC160, HOXA5, ABCB5, RASD2, CLEC18A, UNC45B, ABCA8, FLT1, C6, CHODL, TAFA5, TAF7L, SFRP1, NR2F1, DPY19L2, ESM1, NPTX2, CIT, MYRF, CDH19, SERPINA5, TIE1, ISLR2, PSORS1C1, L3MBTL4, TMEM88, IL13RA2, CLGN, KCNB2, GPR37L1, P2RX1, GPRC5D, PRRG3, DYNLT4, IGF2BP2, CDH13, STARD4, POU2AF1, NOS3, PITX1, LGR5, NETO1, SV2B, SEPTIN3, CYYR1, SLC16A11, LRRTM1, KCNB1, ELOVL7, CDC42EP2, ITGB4, TMEM100, MBNL3, ALK, ELANE, FREM2, CSMD1, FGF14, PTGDS, CTXND1, CD79A, SLC2A1, CPLX1, PEAR1, CHP2, CXCL13, SOX17, OCIAD2, CLEC14A, COL9A2, SULT1C2, ITPR3, HMGCLL1, LRATD1, THRB, LUZP2, KIAA0408, RGS5, ZSCAN4, LRRC15, CCDC178, MYOZ2, WDR49, PCSK2, DAPL1, MEST, ATP8A2, ASPA, SLC25A48, CCL23, NAV1, TLL1, ANK3, LMX1B, KCNIP2, CADM3, DDX25, CCDC88C, C4BPA, C14orf180, ART3, SPOCK3, NAV2, C1orf53, WFDC2, BMPR1B, COL6A6, SV2C, LEP, CCDC68, CLEC1A, LMO3, ABCD2, DPF1, CSRNP3, RASSF4, LCNL1, TMEM179, IFI27, PMP2, GIMAP1, TAL1, ADAMTSL3, ST6GALNAC1, PLCH1, MUSTN1, KCNK9, IP6K3, ZNF366, WNT6, CCDC42, CSMD2, GJB2, ZNF774, SRL, SOX6, CLEC4F, FOXD1, DIPK1C, CAV3, VSNL1, RYR3, C1QTNF8, DLEU7, HOXA2, GINS3, PLA2G2A, HSPB3, MAGEC3, ANGPT4, BHLHE22, AQP7, CKB, CAMK2B, CAPN6, TPSG1, SRPX, C2CD4D, TUNAR, PFKFB3, ADORA1, SIX2, GPR88, KRT222, ARHGEF15, PDE7B, PHACTR1, PTPRB, RELN, IRF6, KIF17, AK5, CDH16, FETUB, SNCG, TMEM132C, FXYD3, DBNDD1, HHIPL2, SH2D5
